Paper: PMC11141925
Source: Rummagene, which extracts columns of genes from supplementary tables. Genes are given as human symbols even where the study used another organism, and not in the table's order.

Column: jciinsight-9-171916-s074.xlsx-DF_proteins_up-Gene_name
Genes (744): GDA, GSTM1, GOPC, CBFA2T2, CYBB, NCAPH2, DHRS9, TENT2, IFT172, ZFP91, ZNF511, RB1CC1, EPHB2, CLC, PRSS23, HNRNPU, CLCN5, MMP7, PDE7A, MYDGF, GTF2F1, MCM5, OCIAD2, CYRIB, CKAP2, MCUB, CASP14, FGGY, WNT5A, ARFRP1, SET, SRSF6, TMSB10, TMEM87B, HMGA2, CALR, UBE2C, FRRS1, KIAA1143, NSMCE2, EPX, COL3A1, SF3B6, SLC1A5, PPP1CA, GPS2, S100A7, PSTPIP2, SRSF3, VKORC1L1, COLGALT1, ZFP42, RRBP1, COL12A1, NSD3, PISD, LMNB1, GBP5, SEC61B, AGTPBP1, INTS8, RPF2, SDE2, BAIAP2L1, SRSF11, EGFR, IFIH1, SLC30A5, MYO1B, POMK, SLC26A7, FNDC1, TP63, FNDC3B, COTL1, IER3IP1, FGFBP2, ZNF326, CDKN2A, ELL, MDK, PLAU, SP4, TMEM165, FEM1C, PARL, RLIG1, APC2, AZIN2, SLC9A7, RNF168, STMN2, SULF2, FKBP10, MYH4, SRRT, SLC34A3, CRELD2, DDX47, TAF15, EEF1G, PTMA, CIC, CEBPB, RPL36A, CEP55, DNAH7, JUNB, NCBP2L, CTHRC1, SNRPB2, EPCAM, HLA-G, SHMT2, SLC2A1, B3GALT6, ATP11A, C19orf33, SERPINE1, CEP112, SPRR4, ZNF385A, NIP7, DECR2, ZNF319, RNGTT, WARS1, RUNX3, CEP85, EZHIP, CST2, PPM1G, MMP13, RPLP1, ACKR3, MAGEA4, AKR1C3, RCC2, HDGF, MCMBP, PRG2, RBM15, TBL1XR1, MBD4, PHLDA2, MT1E, ELOVL5, TRPC1, PHF6, YY1, CD53, S100A7A, ARHGEF5, PLPP2, LUC7L, HTRA1, PML, FANCI, BAZ2A, PTPRZ1, POLR1D, MX1, RRP1, YTHDF2, SELENOK, TCEA1, LGALS9, NUP210, MMP10, PLIN2, DDX5, ZNF768, FUBP1, PTGES3, TRA2B, ERGIC3, BEND3, LIPA, RELB, KLHL12, GAA, TRMT61A, CTSB, RPL26, FKRP, LRTM3, ZNF280C, KNL1, TKTL1, MMP3, IGF2BP3, ZWILCH, MCM3, OGFR, IFIT3, USP13, DHFR, TOP3B, ATF1, WDR43, RBP1, TARDBP, G6PD, SPARC, DNTTIP1, CERS2, NKAP, MMP2, SLC16A3, NDRG1, MCM2, NEU1, HSPH1, IGF2BP2, BASP1, MAGEA10, ANP32B, FZD6, HELLS, SMCO4, FN1, GREM1, HOMER3, TACC3, GPNMB, SDS, TOP1, POSTN, CERS6, PIKFYVE, COL1A1, P4HA2, SRSF2, LAMA3, FAP, ERCC6L, SPPL2A, NSL1, KHDC4, CFDP1, PRCC, SSB, RRP36, PLBD2, OMD, GLS, MX2, INTS14, OASL, LSR, ELANE, CDC45, ADGRG3, PLEKHG3, NPM1, CLEC2B, DTNBP1, SUMO2, XAF1, CBFB, RPP25, RBMX, RECQL, RANBP1, RNF121, SH3TC1, TENM2, NSRP1, POP4, GNL2, DR1, PLOD3, RFC4, DHCR7, LGALS3BP, SLC20A2, LIMA1, STAT1, WDR87, ANKRD27, CALB2, MFSD11, HMG20B, B2M, TIA1, UTP4, IFIT1, CT45A2, CPA4, COL17A1, SAP18, HACD2, UGT1A5, CLDN1, TNC, RGPD4, SMARCD1, LTF, TMEM97, LGR6, TLR8, KLHDC7B, SIX5, MARCKS, EXOSC1, ZNF66, CHEK1, SFPQ, PTK7, SDHAF3, FBXO16, KIZ, XRCC1, ZNHIT2, SLC7A5, TAGLN2, HAPLN3, ZNF687, GSDMA, CRTAP, ANTXR1, SLC33A1, ERCC3, HTRA3, THRAP3, RAI1, EIF2AK2, CTSK, RACGAP1, BCLAF1, S100A12, FABP7, HLA-B, SAFB, MASTL, MTHFD1L, CALHM6, MDC1, MNDA, FBP1, LOXL2, CERS5, C1orf35, P3H1, ZER1, RRM2, EPSTI1, WBP11, CWC22, GAR1, TOP2A, KIAA0930, SRRM1, GMPS, RCN2, KIF12, SRSF7, SAMSN1, SSR3, TONSL, TMEM179B, HLA-A, CNN2, ZFC3H1, LAMC2, NNMT, ADAR, TNRC6A, TMEM106B, CRB3, IFIT2, TNFRSF10C, IGFBP7, HMGB2, ATP12A, RPS10, KYNU, THBS1, NUCLEOLIN, COMMD2, TK1, MAGEA9, ERC2, NSUN2, LAMB3, RBMS2, TAF6L, CBFA2T3, NOLC1, SUMO1, CFAP58, PRPF38B, GLA, PLOD1, ADPRHL1, PLSCR1, OAS3, HSD11B1, ATP2C1, DNAJB11, TFRC, POGZ, P3H3, PBK, FAM186A, LSP1, GPATCH1, ERH, HMGB3, ITPR3, LILRB4, DISP1, FAM3C, SLC2A3, TNFRSF17, CAMP, NME2, CYBA, S100P, CLEC11A, SUPT16H, MED12, DTX3L, ZNF830, HK3, CMSS1, PRG3, RRP15, MSH6, CKS1B, NKRF, MGME1, FOXE1, HNRNPM, DDX39A, IKBIP, CHAF1B, PRR5, CXorf49, SPINT2, PLOD2, SLC35B2, TOE1, CENPE, SDF2L1, RALY, SOAT1, TRIP13, HNRNPC, NPC2, SPDL1, MMP14, TAPBP, MCM7, BPI, GINS4, CTSD, GALNT2, MORC2, PAM16, INHBA, PPFIA1, JMJD6, INIP, TBL2, JTB, MAZ, NCAPD2, STEEP1, ARNT2, FBP2, ZKSCAN7, CTSZ, CFAP20, NONO, SKAP2, CTR9, PAGE2, CYP2S1, SNRNP70, CARD10, SOX2, SOD2, SCD, RBM4B, RNASE3, CHEK2, ZNF48, XPO5, RAMAC, PRSS35, DIPK2A, LTBP3, WNT5B, FAM111A, IGF2R, FSCN1, ACP2, TAP1, PRKDC, SFRP4, TOP3A, MMP1, ISG15, PLEK2, MMP11, POP1, POLD3, SLC3A2, TMEM164, PDIA4, UTP25, KRI1, PCNA, RNF2, SPTBN4, SFRP2, PSME3, SGPL1, TENM3, PRMT1, UGT1A8, PPP6R2, P4HA1, RHBDF2, HEPHL1, MAP7, THBS2, LUC7L2, DCK, STMN1, LRRC15, ABCA1, DDX60L, PUS7, WDR4, TMEM209, MYH9, PHF12, EFNA1, APOBEC3G, PTTG1IP, MXRA5, FKBP11, CCNT1, KIF4A, BMS1, RHBDD2, NAMPT, PDPN, SDF2, VCAN, FKBP14, MYH1, MMP12, SMARCA5, MESD, PPHLN1, SRSF9, HLA-DRB1, RB1, CDCA3, VAMP4, OTX1, TEX2, CTTN, TPX2, SACK1H, CDH11, ANLN, AP3S2, ZNF316, IFI30, NAV2, LMAN1, POLR3B, DDX54, MCM6, CA9, C9orf78, PTDSS1, SEMA4A, GTF3C2, ALG3, SEC62, PRPF19, ARFGAP3, SMARCC1, CBX3, SPAG5, PHF5A, U2SURP, GPATCH4, RPL37A, NUFIP2, KAT5, P3H4, SNRPC, MARCKSL1, TNRC6B, NOC2L, ITGB8, PUS1, GBP1, TIPIN, SP1, ANO1, MAX, NUSAP1, ACACB, PPP4R2, FCER1G, KIF2C, NCAPH, KRTDAP, KPNA2, GLI2, APBB2, CHRAC1, KDELR1, SLC50A1, TIMMDC1, BRF1, KIF26B, SIGLEC14, UCK2, TLR2, GEMIN8, GTF2A2, FAABTP, SH2D1A, LOC102724594, CXCL14, SP100, LCP2, RBM8A, P3H2, ALOX15, TYROBP, HERC5, ACTL8, ZNF787, GOLIM4, TPM4, ITGB2, IRF6, MAGED1, CHCHD2, DDX21, WDHD1, SUMO3, KLK14, SNRPF, ECD, SPAG17, CDK2AP1, TAP2, PCF11, CKAP4, COL5A1, CCDC80, ZBTB1, GPR180, ZNF696, SERINC3, NTRK2, CTSC, METTL25, TRIR, TMEM221, M6PR, SERPINH1, CLTA, TYMP, OLFM4, AEBP1, PIP4P1, ZFTRAF1, TNFRSF10A, SLC67A2, DNASE2, RABGAP1L, DSG2, SLC39A7, CHD3, CTSS, LRRC59, SLC7A8, PADI3, PLK1, GPX8, URI1, GZMA, JAG2, SMURF2, ARID4B, RNASE7, COL11A1, ASF1A, GGH, ZNF143, IFI16, MTRR, CNBP, MORF4L1, SMC2, TMCO1, ZRANB2, ABCA12, SPC25, NOM1, NUCKS1, CASP7, KDM2A, YBX1, FTL, MRM1, SF3A2, RNF41, WDR46, FUS, DEFA3, ADAM9, LTBP2, HNRNPL, SNRPA, COL7A1, FKBP9, CAPRIN1, CCL18, NASP, ZNF593, TP53, SLC25A32, MCM4, FABP6, OAS2, MED23, HMCES, PCYT1A, SMC4, YIPF5, ZNF646, TMEM214

Column: jciinsight-9-171916-s074.xlsx-DF_proteins_down-Gene_name
Genes (271): GPM6B, ANK2, LIMS2, MYL9, MAN2A2, CAV1, CFTR, ABCA8, ART4, PPP1R12C, HSPB6, GREM2, SLC38A3, SORBS1, MUC21, CXCR2, DENND1A, MUC5B, ANXA1, ADH1B, GYPA, CRABP2, SCUBE2, RIPOR2, APOB, ALOX15B, ELAPOR1, ADAMTSL1, PDIA2, PKLR, ATP1A2, ENDOU, CAP2, PCP4, TECTA, A2M, CNGB3, MAP6, CKB, COL6A5, CRYAB, CLDN5, APOF, DMPK, SNCG, CMTM5, MCAM, GPD1L, TSPAN7, A2ML1, NEGR1, PTGS1, EPHX2, RWDD2B, FLNC, APBA1, PGM5, SCARA5, MAOB, SPINK7, TGM3, ELL2, PPL, AQP1, BICDL2, TSBP1, MYOC, DYNC1I1, COX7A1, EGLN2, TNS1, GP2, LAMB2, DMD, OLFML1, APOA1, EML1, RHCG, GNAO1, VSIG10L, USP38, SCIN, ECM1, TMEM38A, DNAAF1, MRGPRF, TMPRSS11B, SLC25A4, CFL2, RANBP17, SORBS2, OGN, COL14A1, SPSB4, STEAP4, PMP2, CAB39L, NCCRP1, CACNB2, CLCA4, SGCE, CNFN, TPPP3, CPA3, CSTB, L1CAM, CNTRL, SPINK5, AOC3, SAA4, GYPC, CNN1, TPM1, GNG7, DSTN, KLK13, IFRD1, NCAM1, BBS7, DDX51, CHST13, DPT, HPGD, COL6A3, PADI1, ZNF648, GEM, KAT8, SHROOM3, PPP1R14A, ADGRD2, PYGB, NLRC4, SMTN, APOC2, TNXB, TRUB2, DTNA, IL1RN, ABLIM1, SGCD, MBIP, GANC, MYH11, SOX17, JCHAIN, ADIPOQ, GAMT, PYGM, BCHE, DDAH1, CD34, SGCB, DRC11L, EPHA3, BPIFB2, MSRB3, SYNM, COL6A2, CLIC3, SPRR3, SLMAP, APCS, MYZAP, MYL6, COL6A1, ADIRF, GDPD3, ZNF587B, MPZ, CAVIN2, SPOP, FAM25G, SBSN, EHD2, CORO6, SYNGR3, MAB21L4, CACNA2D2, SYCP3, EVPL, AIF1L, PRKAR2B, TMEM35A, S100B, DES, SPMIP7, H3-3A, SYNPO2, SNTB1, GET1, TTLL4, MYLK, CMA1, AHDC1, FUT3, UBL3, LDB3, LCN1, VIP, KMT2D, PHYHIPL, COL6A6, PLIN4, APOA2, TPSAB1, TPPP, SCEL, ASPA, ZBTB43, CCER1, ADCY5, SELENBP1, IL36A, RRAS, HP, SSPN, ABCA2, PPP1R12B, WDR93, CAVIN1, FAM3B, APOM, MAPT, FAM3D, GPX3, ABI3BP, DAG1, IL33, CXCL17, IGFL1, HSF2BP, AGT, GIPC3, JAM2, SCG2, MUTYH, SERPINA1, CSTA, SIK3, GBP6, LPCAT4, CSTPP1, ATP8B2, JPH2, HBQ1, ENPP6, CADM3, IRAG1, ITIH5, PRELP, SLURP1, HBB, GFRA1, ITGA9, KDM5B, CRNN, TGM1, DCLK2, CEP295, VAT1L, LMOD1, NAV3, ZUP1, COX10, CDH19, KIAA0408, PRSS37, JAM3, CPT1B, CSRP1

Column: jciinsight-9-171916-s074.xlsx-DF_phosphoproteins_up-Gene_name
Genes (685): YTHDC1, PLPBP, PSD4, SMARCAD1, ANKS1A, USP20, PRXL2B, FPGS, ABLIM1, MEPCE, TANC2, WDHD1, STEAP3, SNCG, PLA2G4A, POLR3C, CCNK, RPP38, SPAST, PPP1R11, HMGA1, CTDSPL2, PREX1, PPP1R3D, KDM6B, RAB11FIP5, PAG1, PCBP1, XPC, DNMT1, SYNPO2, H1-5, CCDC6, DERL1, TBC1D14, ACIN1, CDC42EP2, IWS1, CKB, SRSF2, SRRM1, AFTPH, CAV2, ZNF185, FAM120A, CD44, PALMD, MAN2C1, BBX, GMPS, GNG2, TJP1, FLNA, TONSL, KMT2D, RBM39, KANK2, EIF3M, CA3, UBXN7, EHBP1L1, PTBP3, SRRM2, NUP214, PLIN1, KIF16B, MKI67, RBM14, FIP1L1, MAP6, PRUNE2, CIT, FERMT2, OSBPL3, SART1, OSBPL8, EXOC1, LBR, CLDN1, MRGPRF, EP300, VDAC2, MCM3, POLR2A, RIPOR2, DEK, INF2, RRM2, CKM, SRPRA, TTN, TNIP1, SH3BP1, TNS1, FAM91A1, MSL1, CGN, KAT7, DSP, DSN1, MAGOH, HDAC2, SPNS1, ANKZF1, UBE2M, SAMHD1, EPB41L1, MYH11, UFD1, SRSF10, IFIH1, TCEA3, C5AR1, CREBBP, EIF4G1, EHD3, RSRC2, RANBP2, THUMPD1, NOL12, ANLN, TANC1, TCF20, NUP153, RIC8A, SON, KCNMA1, TRIP12, TACC2, PRRC2B, ATP6V1D, UBTF, RCC1, PLEKHF2, TMEM115, RABGEF1, KATNB1, ATAD2, SHROOM3, DICER1, SACK1H, NIFK, RAPH1, LGALS7, GTF3C1, CHERP, HSF1, MPRIP, TBC1D2, PDS5B, ATRX, NASP, FOXK1, GSTA2, RANBP9, DENND2C, SORBS2, TBC1D22B, AKAP17A, MED1, RBBP6, EEA1, HDAC4, SMN1, ZNF148, THOC2, DAXX, TCP11L1, PTPRF, NSRP1, SEC62, SLC15A4, DLG5, TPM1, ASCC2, YAP1, PTDSS1, PCDH1, SLAIN2, ACAP2, EVPL, BICDL2, CLASRP, CHTF18, SMARCA2, MIOS, LTBP1, MICALL1, ARMCX3, KATNA1, LMNA, KDM5C, ERO1A, N4BP1, ELOA, CEP170, PHIP, SF3B1, EIF3F, NAA38, RANGAP1, CIZ1, TOR1AIP1, DDX23, EIF2B5, WNK2, TASOR, TGM1, ZNF592, MYBBP1A, DST, HYCC1, CMTR1, SCD, WDR81, TOP2B, ANAPC1, RAP1A, HLCS, NDRG1, MARK2, SRPK2, COL14A1, SACK1F, SPTB, SNIP1, SH3PXD2A, RWDD2B, CDK7, MYADM, PPP1R14C, LIMA1, VCL, PBRM1, DIDO1, RPS6KA4, HSPA12B, EVL, NAF1, CAVIN3, RETREG3, SIN3B, SPEN, KLHL22, DDX51, CHAF1A, TMEM45A, EIF5B, IRAG1, DOCK6, DTNA, RSF1, NCOR1, MAP7D1, PAICS, DENND4C, SP110, SKIC2, GYS1, EIF4G2, ZNF638, HIVEP3, KAT8, CRNN, AARS1, CD276, RRP9, TPCN1, CASKIN2, FGD3, SMARCA5, RBM27, ZC3HC1, NAV1, ANKRD2, S100A7A, AKAP12, FRYL, NEXN, NECTIN1, ZBTB38, RAB3GAP1, SNW1, RALGAPA2, CBR1, CHD1, WDR4, SACK1B, SZT2, ILF3, EIF3H, MAP2, SRSF7, WDFY3, RYR1, GRIPAP1, MIEF1, FAM117B, PHB2, PDAP1, LAS1L, RPRD1B, WDR44, MISP, MACF1, CDC42BPA, LRRC41, TUT7, VSIG10L, STX10, HNRNPUL2, GOLGA1, TRIT1, QSER1, ATXN2, BIN2, IRF2BP2, CDAN1, SYNE1, BCL11B, SH3BP4, NHSL1, FNDC3A, IRF2BPL, CDK11B, C9orf78, NUP93, TPPP, HNRNPA3, EP400, FRMD6, DCLK1, SURF6, PEAK1, PPP1R13L, AKAP11, CDK9, SUB1, TGS1, IFIT3, SFSWAP, SBSN, CCNL1, QSOX2, LIG1, NUP188, OSBPL1A, C6orf132, COG5, LAMA4, CAVIN2, SMAD3, SPRR1A, ANKHD1, NAA10, LYPD3, BMP2K, RBMS1, HTATSF1, SPINK5, SLC35G2, KIF13A, MUC5AC, ARHGAP17, TRA2B, CYBRD1, VANGL1, CT45A3, CUX1, COL17A1, LSP1, PARP4, DSTN, MECP2, SLC4A2, FAM76B, CHEK2, TNC, NUMA1, BAG3, MYOM1, TEX10, SPRR3, BRD8, DDX50, ARF1, BRD9, MAP3K20, ZFP91, REPS1, KCNAB2, CDK1, ANO6, ATP2A3, PGM5, KCTD12, EPB41, PTPN2, HDAC1, STIP1, STX17, NOC2L, KLC2, NMT2, SCAF1, TNS3, SCAF11, HNRNPA0, ZC3H13, AHDC1, CTR9, RPL14, TUBA4A, PPL, HOMER3, TRIM33, MYLK, TRIM56, API5, SLK, PRP4K, SCEL, ACO2, SPARCL1, KIAA1671, PPP4R2, FLNC, CHAMP1, DES, PGAM1, UBE4B, POLR1F, UTP20, TOP2A, MAGED2, LYST, EHD2, MINDY2, MAP4, FOXJ3, PTPN13, ANKLE2, NEFH, MCM3AP, XRCC1, GPKOW, APIP, AKAP9, BACC1, PATL1, MTCH1, UBAP1, MLLT1, PXN, PTPN7, RALGAPA1, LUZP1, MYO1E, SACK1A, DENND2B, RAB5B, PURB, MPP7, RPL12, WRNIP1, ERC1, SPAG1, HDAC3, NELFE, H1-10, ELF1, H1-4, TRAPPC8, TIAM1, MYBPC1, ASPSCR1, MTA3, ERCC5, SLC44A2, TRAF2, TFE3, FKBP15, SYNPO, TRIM2, TLN1, HEATR5B, PRPF38A, MAP1S, NCAPG, NOLC1, TNS4, MAP1B, ATP11C, RREB1, PKN1, PRKAA1, APBA1, ARHGAP12, TRA2A, LARP4B, CEP43, PPP4R3A, RAPGEF1, OAS2, ASCC3, SMTN, VPS13C, CANT1, SRFBP1, NSMCE4A, CHP1, C2CD5, SRRT, SIPA1L1, EPS15, PLEKHF1, SETX, ZCCHC8, EIF4B, GAPVD1, ZC3H11A, SUMO2, AFDN, RBM15B, RBBP5, CHD4, PPP1R12C, NIPBL, RIF1, CLIP2, AAMDC, GPAT3, CNN1, KLC3, BORCS6, PPP1R12A, MAPT, CRYAB, EPHB2, ZMYM3, MBP, DNAJC21, ATAT1, LMO7, CDC42EP4, MTMR3, PYURF, PML, ARHGAP45, ACACA, TCOF1, BAZ1B, VASH1, XPR1, BLTP2, AHNAK2, SAMD4A, PGRMC2, RSL1D1, WAC, COL6A6, GOLGB1, GBF1, LARP7, ULK1, MTFR1L, TARBP2, LEO1, HAUS6, ARHGAP1, HERC2, PELP1, EIF2AK4, DACT3, FNDC1, NDEL1, WASHC2C, CAMKK2, SLC38A10, ZC3H4, PRKAR2B, IL1RAP, GOLM2, PLEC, NFIC, KDM5B, NCOR2, APOF, DOK3, SETDB1, ZMYND8, CDK12, FBN3, WAPL, INTS4, IRS2, CDK11A, CENPF, DNM1, PRAG1, PRKAB2, CDH11, PLEKHA6, TMSB4X, THRAP3, DNM3, AKAP1, SLC20A2, SLMAP, NCCRP1, KIDINS220, ATR, METTL14, RECQL5, MAST4, EIF4ENIF1, ZC3H18, TUBA1C, FNBP1L, STK26, TNFAIP3, ZBTB7A, USF1, PAXBP1, LARP1, NUCLEOLIN, IGF2BP2, HSPA1B, NISCH, ARHGEF17, HP1BP3, ATF7IP, SSR3, RRAGC, PSEN1, CLNS1A, TP63, DLGAP4, CASK, EEPD1, AAK1, EPB42, HAT1, ABLIM2, MYO18A, CD2BP2, ESF1, BUD13, SPTBN1, ATE1, STAT5A, RAD50, WDR43, SMARCA4, CD33, H1-3, SLU7, CAVIN1, GALNT7, KIF11, NOB1, TGM3, KIF13B, ARHGAP32, TP53BP1, ZNF318, VIRMA, LRWD1, OBSCN, KIFAP3, SDC1, ACOT1, AP4B1, ZNF512B, HNRNPK, SYNM, SP100, GPATCH8, AMPD2, PLEKHM2, EZH2, AHCTF1, ZSWIM8, TNIK, MPHOSPH8

Column: jciinsight-9-171916-s074.xlsx-DF_phosphoproteins_down-Gene_name
Genes (439): DST, TACC1, CLN3, ROCK2, MAST4, HSPD1, USP8, VAPA, ARFGAP2, NUP54, PIP4P1, LRRFIP2, TNS1, APOBR, CXorf49, WASL, SCAMP3, MDC1, MYO10, RAPH1, WDR47, RTF1, CRCT1, HNRNPL, PA2G4, PHB2, AFDN, RPS20, TSC22D2, NACA, PSMD2, PARG, TRIM28, SCAF1, MYL12A, PHLDB2, LRBA, ATG2B, RALY, ERBIN, DTX3L, SLC25A6, RCSD1, PLCL1, DSP, CRYBG3, SAMSN1, MEPCE, RBM14, ZMYND8, IGF2BP2, YTHDF2, SEC61B, PHLDB1, BAIAP2L1, PHACTR2, ATF7, ENAH, TXLNG, CLDN1, DIP2B, ASAP1, STAG1, STAP2, TEX2, TAGLN2, ATP7A, PLEKHA1, GAPDH, HNRNPC, DYNC1LI1, SF3B2, BCAM, MPZL1, RAMAC, PAK1, ANXA4, DIP2C, EHBP1L1, MSN, NIBAN2, TK1, RNF2, PARVA, CDC42EP3, SRC, PKP1, TCOF1, ACTR10, SF3A1, HMGA1, HCFC1, ARL6IP5, ZC3HAV1, MACF1, KHSRP, TALDO1, EIF3A, ZNF768, RBMX, STAT1, MYL2, LUZP1, TNNI1, COBLL1, GORASP2, COPRS, PHPT1, YY1, CARHSP1, DOP1B, SLK, STK10, H4C1, PRKAB2, CUL9, HTATSF1, UTRN, MTCL2, THRAP3, RHBDF2, CBX3, EFHD2, EPB41L2, RELCH, CHAF1B, SPEN, NDUFA8, NFRKB, PTK6, LRCH4, MORC3, BCLAF1, MYO9B, PPFIBP2, LAD1, CTTNBP2NL, NIPBL, EPB41L1, NCAPD2, ZYX, NEBL, ZNF280C, FASTKD2, ARHGEF37, MAGEA4, TPD52, LMNA, SPEG, ATXN2L, CAPZB, FHL1, PHF2, STXBP1, IQSEC1, SH3PXD2B, CLASP1, KIAA1143, ARHGEF5, TMEM40, MARK2, ADD1, PAK2, RSL1D1, PRRC2C, ANKLE2, USP34, P4HB, PPP6R2, CCAR2, SEC22B, CFL1, CTTN, TOR1AIP1, LMO7, ARFGEF2, ANKRD27, SSRP1, MYH9, EPHB3, HELZ, PSMD11, RPN2, HDGFL2, AUP1, SRSF10, SEPTIN9, IWS1, IFIT3, SEC61A1, PRRC2A, NCOR2, AKT1S1, NCOA7, ARHGEF7, LILRB1, CDKN2AIP, AKAP12, KHDRBS1, PKP2, MATR3, SLC35F6, BICD2, STAT3, KANK2, SP4, PCYT1A, DSC3, ZNF385A, ERC1, CWC22, CNBP, CDCA3, ZNF316, EPRS1, ZNF318, GTF2E2, KHDC4, NUFIP2, CNN2, TRRAP, VIM, BAZ1B, CALD1, WASHC2C, TBC1D1, TMPO, MTA1, EEPD1, BABAM1, WIZ, OGFR, OCLN, NAGLU, PRPF38B, SNX4, LBR, MAP1B, ANKRD35, PLIN3, PDAP1, GATAD2B, NBEA, CALU, SRPRB, ST6GALNAC1, SORBS1, F11R, RAB12, HNRNPM, PPFIA1, GREM2, NUCLEOLIN, SHKBP1, YBX3, EIF4G1, TOM1, NHSL1, STK39, DPY19L1, YBX1, ANO1, ACAP2, GSDMC, LSR, KIF1B, YWHAZ, HNRNPA3, DDX23, PLEKHG3, EIF2S2, AHCTF1, TCEA1, UBXN1, H3C15, UBR4, EPS8, NR2C2, SPG21, UBAP2L, MAVS, HNRNPA2B1, DCK, CAMSAP2, MLX, RAB3GAP2, RPS8, MSLN, SRSF6, CNP, SLC25A5, SRSF2, FUBP1, KPNA2, TPI1, YWHAB, MMP1, NCAM1, SLC2A4, FYB1, MAPK9, OSBPL11, KLHDC7B, CTNNB1, SLC2A1, STMN1, MCM2, ITPRID2, NAV2, GTF2F1, ARHGEF25, SMARCAD1, LARP1, CRNKL1, CNOT12, SKIC3, TACC2, PURA, ESYT2, YWHAE, IGF2R, MAFK, EEF1D, RASAL2, XAF1, UBE4B, LSP1, PTPRZ1, SPAG9, PARD3, VIPAS39, ZDHHC5, DDX5, DIDO1, SRRT, SF3B1, CMIP, PCIF1, ACIN1, TGFBI, TYMP, CCDC88A, GMPR2, MBD4, CLCC1, NHERF1, SASH1, CCDC86, RING1, RTN3, WBP11, SYNPO, PKM, SH3BP2, RPL13, ADRM1, HNRNPLL, TARDBP, ARHGDIB, C11orf96, CLASP2, TNC, CALHM6, SNIP1, HNRNPUL2, PHF12, PCNP, TRPS1, JUN, PNN, CIC, TCEAL3, SHC1, DBNL, RBBP6, JAM3, RB1CC1, ARHGEF6, ADAR, SNRNP70, GJA1, FLYWCH2, ACKR3, CYBA, STRN, SVIL, PLEKHO2, MARCKS, MTA2, KIF21A, MINDY1, BAZ2A, AHNAK, ZNF687, RBM8A, DOCK7, WASHC4, FZD6, PCBP1, TAB2, SCARF2, PELP1, EPB41L3, DDX21, WIPF1, GOLGA4, KIF4A, IGF2BP3, SH2D4A, BRD4, FUBP3, TMEM43, AHNAK2, SPRR2D, SFPQ, PXN, SACK1H, SAFB, GRN, PLEC, KSR1, EIF1AD, WDR33, LIMA1, TMF1, ARHGEF17, ZNF326, TGM1, ZRANB2, PRKCD, PLCG2, FAM193A, CNNM4, SCRIB, AMFR, MAPK1, USO1, PRKCH, EYA3

Column: jciinsight-9-171916-s076.xlsx-Molecular_characteristics-Transcriptomic; jciinsight-9-171916-s076.xlsx-Molecular_characteristics-Proteomic; jciinsight-9-171916-s076.xlsx-Molecular_characteristics-Phosphoproteomic
Genes (58): MYL9, SFRP4, RBMX, MYH11, EGFR, WBP11, SNRPC, FZD6, PCNA, DAG1, MCM4, U2SURP, RBM8A, PHF5A, CTTN, SNRPF, APOC2, MCM3, SOAT1, SRSF2, HNRNPC, SF3A2, WNT5A, SNRNP70, STMN1, MYL6, MCM2, SFRP2, JAM3, APOA1, SRSF7, SF3B6, HNRNPM, HNRNPU, SRSF6, PRPF19, SRSF3, PRKDC, MYH9, SRSF9, CLDN1, ITGA9, MCM5, MMP7, SNRPB2, APOA2, TNC, RRAS, TNXB, LIPA, MCM6, DDX5, FN1, MAPT, RB1, FUS, APOB, MCM7

Column: jciinsight-9-171916-s078.xlsx-Prediction_of_kinases-Kinase_name; jciinsight-9-171916-s081.xlsx-Figure_5C-Unnamed_0; jciinsight-9-171916-s081.xlsx-Figure_S5D-Unnamed_0
Genes (26): CDKL1, CDK9, CSNK2A1, HIPK4, HIPK2, MAPK13, CDK17, CDK15, CLK1, CDKL4, CDK14, CDK7, CDK8, MAPK14, CILK1, CSNK2A2, CDK13, CDK6, CDK12, CDK16, CDK18, CDK5, CDK2, HIPK1, CDK4, CDK20
